Paper: PMC5094062
Source: Rummagene, which extracts columns of genes from supplementary tables. Genes are given as human symbols even where the study used another organism, and not in the table's order.

Column: 12967_2016_1048_MOESM1_ESM.docx-6-Surfacemarker_anti_human
Genes (16): CD8A, CD163, SELL, CD19, CD27, CD44, CD38, NCAM1, CD4, CD14, CRLF2, IL7R, FCGR1A, KLRD1, CCR2, ITGAE
